Source: Rummagene, which extracts columns of genes from supplementary tables. Genes are given as human symbols even where the study used another organism, and not in the table's order.

Genes (7): AQP1, AQP9, SLC9A3, AR, ESR1, ESR2, VDR
Column: v1.xml-Table_3-Unnamed_0

Paper: PMC4069219
